Gene lists read by software from the paper's tables and supplementary files (Rummagene). Names were converted to human gene symbols, whatever the organism studied; row order is not kept.

Genes (33): GNGT2 ELFN1 PIK3R1 GRIN2C APOL3 FANCD2OS SERPINB5 RGPD1 PRDM12 RASL12 TTC9B OTOF HES5 CHRNA4 ASIP FGL1 COL13A1 LGR6 HCAR2 SLCO2B1 TTLL13 RNF113B ARSI NPC1L1 EVI2B SLC15A3 KRT9 CPT1B CTTNBP2 FBXW12 CFAP68 PVALEF SHC2
Column: CTM2-13-e1180-s002.docx-2-Gene_name
Caption: lipid elements increased or decreased significantly in lung cancer patients, as shown in Table **S1**  Supporting Information  Click here for additional data file

Genes (50): PIGA UIMC1 LPAR5 UGCG PTGES STX12 ELOVL3 NPC1L1 MGLL B4GALNT2 SGPL1 FITM2 TXNIP IPPK ANXA9 ALG3 ESR1 SPTLC1 RDH5 PTGFRN APOL6 PLA2G15 PAFAH2 B3GALT5 ATP8A1 UGGT1 CROT ZDHHC18 PLEKHA2 ERLIN1 SYNJ2 STT3A ACSL5 OSBPL10 STS DGKA PRKAB1 CYP27A1 ATP8B3 ABCA1 ALDH9A1 NAAA PCYOX1 PHOSPHO1 LIPH PRMT6 ELOVL5 ACBD5 CRABP2 CDS2
Column: CTM2-13-e1180-s002.docx-3-Gene_name
Caption: lipid elements increased or decreased significantly in lung cancer patients, as shown in Table **S1**  Supporting Information  Click here for additional data file

Genes (19): KRT5 SFTPC KRT14 SFTPB SCGB3A2 WIF1 CLDN18 PDPN HOPX SFTPD MUC5AC SCGB1A1 FOXJ1 EMP2 ETV5 MUC5B MUC1 AGER HHIP
Column: CTM2-13-e1180-s002.docx-7-Marker_genes
Caption: lipid elements increased or decreased significantly in lung cancer patients, as shown in Table **S1**  Supporting Information  Click here for additional data file

Paper: PMC9839868
